Source: Rummagene, which extracts columns of genes from supplementary tables. Genes are given as human symbols even where the study used another organism, and not in the table's order.

Genes (8): PLA2G5, NFAT5, PLA2G4A, MT-CO2, PLA2G2A, MT-CO1, ACTB, PLA2G1B
Column: mv-v23-116.nxml--Gene_andaccession_number

Paper: PMC5360457
